Paper: PMC7275063
Gene lists read by software from the paper's tables and supplementary files (Rummagene). Names were converted to human gene symbols, whatever the organism studied; row order is not kept.

Column: 41467_2020_16696_MOESM3_ESM.xlsx-BioID-Unnamed_3
Caption: While Rab35 has been implicated in a multitude of cell physiological functions20,2**1**  Supplementary Data 1
Genes (142): VAT1 OCLN BASP1 ABCC5 SLC6A8 SNAP47 ADCY9 SLC38A1 STK11IP ZDHHC5 GULP1 CCDC8 SLC39A14 SLX9 ATP6AP2 CHM SLC4A2 HACD3 CAMLG ITGB1 ATP7A SLC30A1 CEMIP2 UBXN6 IFNGR1 STEAP3 RPS19 UNC5C RPL18 STX7 FLVCR1 SLC19A1 MPZL1 TADA3 PIK3R2 TAPT1 NDRG3 MCAM EFNB1 ADGRL2 STX4 NUCB1 SLC39A10 SPTLC1 EWSR1 STX3 DENR EFNB3 SLC29A1 STIM2 FLRT3 NDC1 PHF6 SNX30 AKT2 MINK1 RAB23 STBD1 SEMA6A SSR1 SLC7A5 ROBO1 TULP3 MARCKSL1 ERBB2 HMGCR VANGL1 RCC1 SLC7A2 KIRREL1 INSR IGF1R NF2 PREB KLRG2 TRUB1 PLXNA1 HM13 MYBBP1A PTPRJ NECTIN3 SH3GL3 DHRS7 CDC42EP1 SBF2 DSC3 SLC12A7 PALM SRC ROR2 JAM3 DENND5B SUSD5 SEMA4C COL1A1 RALBP1 PCDH9 DOCK8 GARRE1 LRP2 STX18 CHMP6 MEAK7 PHLDB2 TC2N TMX1 ATP7B FLOT2 HMOX2 ITGA6 UNC5B KIAA0319L SCAMP1 LNPEP NHERF2 GTF2B FAM171B EPHA2 SLC39A6 SLC20A2 PTK7 PIP5K1C RELL1 EGFR SLC20A1 EPHA7 ABCC1 DAG1 SLC27A4 PCDH19 SYTL4 CXADR DOCK9 SLC1A3 IGSF3 ALCAM RIOX2 CDC42EP4 NCAM1 SLC38A2 ANKS6 TBC1D13
